Paper: PMC11149291
Gene lists read by software from the paper's tables and supplementary files (Rummagene). Names were converted to human gene symbols, whatever the organism studied; row order is not kept.

Column: 12915_2024_Article_1922.nxml-Table_2-Probes
Genes (9): ASCL1 CNTN2 CXCR4 ISL1 NEFM PAX6 ROBO2 SLIT2 SOX10
